Paper: PMC11187329
Gene lists read by software from the paper's tables and supplementary files (Rummagene). Names were converted to human gene symbols, whatever the organism studied; row order is not kept.

Column: fmed-11-1385948.nxml-Table_1-Target_protein; fmed-11-1385948.nxml-Table_4-Targets
Genes (8): ANGPTL3 APOB HMGCR LDLR LPL NPC1L1 PCSK9 PPARA

Column: fmed-11-1385948.nxml-Table_1-Encoding_gene
Genes (6): ANGPTL3 APOB LDLR LPL PCSK9 PPARA

Column: fmed-11-1385948.nxml-Table_1-Selected_target
Genes (6): ANGPTL3 APOB HMGCR NPC1L1 PCSK9 PPARA

Column: fmed-11-1385948.nxml-Table_2-Encoding_gene; fmed-11-1385948.nxml-Table_2-Selected_target; fmed-11-1385948.nxml-Table_5-Targets
Genes (5): ANGPTL3 APOC3 LDLR LPL PPARA

Column: fmed-11-1385948.nxml-Table_6-Targets; Data_Sheet_2.DOCX-12-Unnamed_0
Genes (5): APOB HMGCR LDLR NPC1L1 PCSK9

Column: Data_Sheet_2.DOCX-10-Unnamed_0
Genes (6): ANGPTL3 APOB HMGCR LDLR NPC1L1 PCSK9
